Paper: PMC3267886
Gene lists read by software from the paper's tables and supplementary files (Rummagene). Names were converted to human gene symbols, whatever the organism studied; row order is not kept.

Column: v1.xml-Table_1-Unnamed_0; v1.xml-Table_3-Unnamed_0
Genes (6): CYP11A1, CYP17A1, CYP19A1, ESR2, HSD17B1, HSD17B2
